Paper: PMC6996346
Source: Rummagene, which extracts columns of genes from supplementary tables. Genes are given as human symbols even where the study used another organism, and not in the table's order.

Column: HEP4-4-235-s007.docx-11-Primary_antibodies_for_immunostaining
Caption: penicillin–streptomycin. Detailed information on antibodies used for cell sorting is described in Supporting Table **S1**  Click here for additional data file
Genes (6): VIPR2, DES, TJP1, AQP1, VIPR1, ALB
